Paper: PMC9265847
Source: Rummagene, which extracts columns of genes from supplementary tables. Genes are given as human symbols even where the study used another organism, and not in the table's order.

Column: v1.xml-Table_2-Gene
Genes (6): ATM, BRCA1, BRCA2, PALB2, PRSS1, STK11
